Paper: PMC9546880
Source: Rummagene, which extracts columns of genes from supplementary tables. Genes are given as human symbols even where the study used another organism, and not in the table's order.

Column: 42003_2022_3975_MOESM16_ESM.xlsx-Sup_Data_14_L1000FWD-Ligand; 42003_2022_3975_MOESM3_ESM.xlsx-Sup_Data_1_Phenotypes-ligand; 42003_2022_3975_MOESM14_ESM.xlsx-ATACseq_TF_motifs-ligand; 42003_2022_3975_MOESM12_ESM.xlsx-Sup_Data_10_MDD_multiomics_uniq-ligand; 42003_2022_3975_MOESM25_ESM.xlsx-MDD_sample_annotations-ligand; and 2 more
Caption: associated with a unique complement of inhibitor signatures (Supplementary Fig. 2 and Supplementary Data **14**)  Supplementary Data 14
Genes (6): HGF TGFB1 IFNG OSM EGF BMP2

Column: 42003_2022_3975_MOESM19_ESM.xlsx-MDD_multiomics_Mo-Set_name; 42003_2022_3975_MOESM19_ESM.xlsx-MDD_multiomics_Mo-TF
Caption: ChEA372 identified key molecular drivers associated with these modules (Fig. 5c and Supplementary Data **17**)  Supplementary Data 17
Genes (297): CTCF ONECUT1 BCL6 ZNF207 ZNF92 ZNF143 RFX1 GATA1 PAX6 GLYR1 ZNF644 ZKSCAN1 FOXK2 LYL1 GATA4 ZBTB11 BACH1 KLF5 MBD2 LEF1 PBX2 PKNOX1 BHLHE22 ARID3A CREM TET3 ZNF584 ATF4 MYC FOS IRF9 KLF9 ZFX ESR1 ZNF175 NCOA1 TFAP4 MAFF ZNF740 ZNF589 ELF5 GTF2B FOXA1 RUNX1 TBXT TFAP2C ZC3H8 ZNF24 EHF STAT5B PROX1 ATF1 EOMES KLF1 SPI1 SIX5 SOX11 EPAS1 FOXP1 HNF4G LHX2 TP63 ZNF217 ZNF165 SMAD4 ELK1 OTX2 ZHX2 RUNX3 ELF3 REST FOXP2 PGR DEAF1 RARA POU2F2 NCOA3 KMT2B PAX8 ESRRA ASCL1 SOX13 SNAPC4 RBPJ NME2 CREB3 NFE2 SMAD3 MXI1 HHEX CDX2 TFAP2A MEIS2 ETV4 NR1H3 TP53 TBX21 FLI1 VDR ZNF335 ZBTB16 CTCFL IRF2 KDM5B FOXM1 NR1H2 PAX5 GATA6 YY1 TEAD1 GFI1B RFX5 ZNF318 RELB CUX1 MBD3 BACH2 FOXJ2 ATF2 EBF1 SP2 GATA2 ZNF766 RFX2 HNF1B E2F1 TWIST1 ZNF384 MAX MYBL2 MYOD1 SMAD1 MEIS1 NEUROD1 HIF1A AHR ARNT GRHL2 TFDP1 HNF4A MYB PRDM14 NR3C1 HBP1 NFATC1 FOXA2 THAP11 STAT1 MAFK ELF1 RELA FOXK1 ZNF592 IRF3 HOXA9 HINFP TBP CEBPD CREB1 JUN XBP1 RXRA USF2 E2F5 PRDM1 TCF7 KLF4 NFE2L2 NANOG MEF2C STAT5A SPIB ESR2 STAT2 FOXO1 KLF3 SREBF1 BHLHE40 SREBF2 NFKB2 ZHX1 BCL11A JUNB HOXC11 NR2C2 CEBPG NFYB SOX9 TGIF2 ETV1 ZNF750 ZBED1 CEBPA ATF3 CBX2 HES1 ZNF263 SMAD5 POU4F2 KLF13 TCF4 GABPA NR5A2 CXXC4 MAFG SATB1 IRF1 SIX2 NR2F1 NR2F6 MNT HOXB7 OVOL2 MEF2B ZZZ3 BMAL1 NR2F2 SOX10 THAP1 FOSL2 NRF1 MITF SETDB1 ETS1 MAF ARID2 STAT3 CEBPB CLOCK FOSL1 BATF USF1 ZNF83 ELK4 MEF2A TAL1 SOX2 HSF1 E2F6 TERF1 TEAD4 RUNX2 PCGF2 TERF2 TCF7L2 MYCN PDX1 ZEB2 NCOA2 ADNP NR4A1 TCF3 KLF6 SNAI2 HOXB13 ZBTB33 ZNF274 SP1 CEBPZ GATA3 TEAD2 MAFB DUX4 EGR1 ZBTB7A AR SOX6 ETV6 JUND POU2F1 CREB3L1 ZEB1 HMGN3 SP4 ZNF197 IRF4 NFIC BRF2 MYNN ERG NFYA PPARG E2F7 IKZF1 PBX3 MAZ ATF7 SRF ZNF639 NFE2L1 MBD4 KMT2A E2F4 POU5F1 NFKB1 TCF12 HMBOX1
